Source: Rummagene, which extracts columns of genes from supplementary tables. Genes are given as human symbols even where the study used another organism, and not in the table's order.

Genes (16): ANGPT1, ANGPT2, BAX, BCL2, CCN2, COL1A1, COL5A1, COL5A3, MUC1, PDGFA, SMAD2, SMAD3, SMAD4, SMAD7, TEK, VEGFA
Column: JCP-237-1440-s001.docx-1-Gene_of_Interest
Caption: a random sequence as a control (scrambled) was added to the transfection solution (Table **S1**)  Supporting information  Click here for additional data file

Paper: PMC9298310
